Paper: PMC9451601
Gene lists read by software from the paper's tables and supplementary files (Rummagene). Names were converted to human gene symbols, whatever the organism studied; row order is not kept.

Column: fnagi-14-955461.nxml--Unnamed_0; fnagi-14-955461.nxml--Protein
Caption: AD. Nevertheless, all proteins are involved in both diseases. Results have been shown in **Table 3**  Protein validationAPOEAPOC1TOMM40NECTIN2HLA-CHLA-DQA1HLA-DRB1
Genes (7): HLA-DRB1, NECTIN2, APOC1, TOMM40, APOE, HLA-C, HLA-DQA1
